Paper: PMC10588107 (part 1 of 6)
Gene lists read by software from the paper's tables and supplementary files (Rummagene). Names were converted to human gene symbols, whatever the organism studied; row order is not kept.

Column: 12915_2023_1728_MOESM1_ESM.xlsx-TableS1-Unnamed_2
Caption: The data used in scMayoMapDatabase (including tissue, cell type, and marker genes, Table **S1**)  Additional file 1: Table S1. scMayoMapDatabase created in this study. Table S2. Experimental datasets used in evaluation of scMayoMap
Genes (340): MME, CCND3, CD1C, PAX6, AHSP, DMP1, GATA5, KLF1, MAL, CACNA2D3, BUB3, ABLIM1, ACTA2, AFP, IL15, DSG2, CLEC4D, KRT5, BBOX1, HMGB3, CXCL16, ALCAM, PROM1, CD33, CD207, ADGRE1, CR1, ACE, CD247, CD52, AGER, ALDH2, ADRB2, IRF8, CAVIN2, CXCR4, ABHD14B, CD4, KRT14, AHSG, CD1A, ACKR3, CD3G, APP, CNN1, CYB5A, MYO6, MED21, CXCR6, ABTB2, ACTG1, BPGM, AHDC1, AK2, EMP2, CFH, P2RX5, ASCL2, ATRNL1, ABHD2, DLX5, CD7, ABLIM3, AKAP14, CD38, FZD8, MCAM, SLC1A3, HPGDS, NGFR, CD63, AKR1C3, MEIS2, AAK1, ADPRH, CCDC86, CD9, ACY3, WNT4, ISL2, AIM2, EPN2, CTSS, BCAR3, ABCA1, AFF3, ADGRL4, ARPC1B, SOX2, CACNA2D2, CLU, BCL11B, CD68, CTSG, LY6S, SEPTIN9, CARTPT, SYTL2, RUNX1, COL3A1, ARID5A, KDR, SCGB3A2, CLDN8, GZMK, AHR, MUC5B, ICAM2, AXIN2, KIT, SDC1, FLT4, CTSK, FCER1G, AKR1B10, DAB2, ACHE, ANPEP, CPNE5, ANXA1, B2M, ABCC8, CSF3R, CD2, AQP4, HBA1, ALPL, NPSR1, CD53, EGFL7, COL6A1, ACKR2, AGA, IFNGR1, BTG1, CSF1R, ASCL1, DBH, LPO, ALDH1A1, CYBB, PTPRC, ADAMTS16, CDR2, ACSL1, MYOG, AREG, ALOX5AP, CELF2, ALDH3A1, ACVR1B, FBLN5, CHAT, AIF1, CD79A, CD3D, LHX5, ABCB4, ACSL4, ITGB1, KRT19, BIK, BRSK1, IL6, BPIFB1, CD86, ARHGAP24, BTNL9, CD69, ANK3, CPE, CADM1, SELL, ABHD12B, ABCC9, ASGR1, ADGRL3, DEFA5, AANAT, CRX, ADARB1, APOA4, CIDEA, CAMP, CPA3, GFAP, ACTN1, CREB3L1, PECAM1, TNNT2, CITED1, CD40, CHGA, ETV2, CD24, C3, CD36, GATA2, AQP3, GSTA1, CYSLTR1, ENO2, ACVR2B, ADAM12, BLOC1S3, C2CD2, FGG, ADIPOR1, CD19, ITGAM, CLDN5, ARX, EGR1, FABP1, COL2A1, CBL, DLK1, NR6A1, ADAMTS5, ABCC4, ATP6V0D2, CASR, ANXA5, ANOS1, ABAT, CKM, HAND1, ETV5, AQP1, IL3RA, TIA1, SOX9, APOE, CEBPA, ATP1A1, CRHBP, AKR1A1, PODXL, LGR5, NR1I4, GPM6A, ARGLU1, FOSL1, WNT1, ASPM, CCL5, GAD1, ACMSD, ME1, ADH1A, CD80, CITED2, BCL6, CLEC4C, ACAP3, EPCAM, BMP4, DAZL, CD163, ADD2, CSN2, ADGRB3, ACSBG1, CCL2, ADD3, NANOG, ETV1, ACO2, ADGRE2, FSHR, C1QB, CCR7, C1QC, PAX7, ESR1, ALDH1A2, AGR2, UPK1B, ALAS2, CEBPE, SLC30A8, SLCO2A1, APBB1, CD44, ADAMTS6, CD74, ARHGAP29, B3GAT1, ANO2, BANK1, DERL3, COL1A1, CD34, CD160, AGRP, ADAM28, ACTB, AMBRA1, ADM, AXL, ADRA1D, BTG2, ACTC1, CRYAB, GDF9, ADAMTS10, PPBP, FCGR3B, CDH1, BGN, CDKN1C, AHNAK2, EPAS1, PRXL2C, CCL21, ADAP2, FLI1, ATP6V1H, CALB2, ADGRG4, CD6, ACTG2, C1QA, VIM, CD14, DDC, DUSP14, ABCA13, CELF4, CMA1, ALDH1A3, SLC34A2, ANO3, SNAP25, ATP5IF1, CLDN10, ABCG2, ASS1, AATF, CD22

Column: 12915_2023_1728_MOESM1_ESM.xlsx-TableS1-Unnamed_3
Genes (358): MYH11, CCL2, ADAMTS6, AGL, LRIG1, AGBL5, CD74, CD109, ACSM2A, APRT, THY1, CD80, CD38, C1QTNF4, CALCRL, PTPRC, ADAMTSL1, AHR, BEX2, AIM2, ADAMTS20, CD3E, ANXA5, TEAD1, FGF4, ABCG2, ALAD, ABLIM3, GZMA, LGR5, ATP6AP2, ATP6V1C2, CD33, COL3A1, PLVAP, IL1R1, AGR2, CARTPT, ADGRD1, ABAT, MRC1, ACTC1, COMP, PF4, C1S, PDGFB, MMP9, KLRC1, CNR1, CSF1R, WNT3A, CDH19, CD27, AFP, NR1I4, MCF2, CFH, BMP3, CLDN5, CTSK, CALML4, MYCL, IRF4, ALOX5, CHAD, ENPP2, ITGAM, RAMP2, GLDC, GLI1, CDH4, AVP, CD163, CHST11, DPP4, NES, GCG, GATA6, BANK1, ABCC4, ADAM8, AVPR2, CD1C, CD36, ASPN, ATP2B4, VCAM1, ABHD14B, SOX9, KRT4, ADAM19, EYA1, CD68, AGER, CLU, CCND2, GZMM, ACTG1, APELA, APOC3, CACNA1D, OLIG1, ATP1B1, ALCAM, EPCAM, AQP5, CASP3, KRT20, MITF, CD24, CEACAM1, CD19, CDH1, CDH5, CD1A, ADAP2, KRT14, CXCR6, DCUN1D3, CORO1A, ACOD1, PRAP1, B3GAT1, COL1A2, ADGRB1, AHSP, KDR, ATP10D, FGD5, ACOT7, CCL5, APOBEC3G, FOLR1, ALDH1A3, ADAM15, SOHLH2, ZAR1, ETV6, ITGB1, DSG4, PECAM1, ALOX12, CHGB, ASCL3, ADGRL4, C1QC, B2M, IRF5, CELSR3, CALCR, ID3, ARHGAP26, POU4F1, ALDOB, ABHD2, CST7, CPA3, BCL2, ALB, NR1D1, CCL3, ARHGDIG, CA1, ARHGAP6, ATOH1, COXFA4L2, ATP6V1B1, EGFL7, EGR1, SLITRK6, RCVRN, AQP1, GABRG2, KRT5, CITED1, BDKRB1, KRT7, ACACB, KRT15, BHLHA15, AHNAK2, CD7, LGALS2, ITGA4, NPHS1, CENPF, IL3RA, MYOZ1, DERL3, CLDN4, ALAS2, MPO, GAD2, ACADVL, PLIN1, MYO7A, CCR7, MCAM, CYP27B1, AK4, OGN, ACTG2, AKAP7, CAV1, CSF2RA, CD52, CADPS2, CD34, SLPI, ANGPT4, PROM1, KRT18, SGMS2, CDH2, ALDH1B1, COX6A2, CD1D, BACH2, ESM1, ASAP3, PRXL2C, FCGR2B, CADM2, BIRC3, DDC, NT5E, AMBP, WLS, ACE, IRX2, ADAM11, IL4, FCER1G, UBE2C, ALDH1A2, ANXA10, SDC1, AXIN2, ACTA2, CTSG, COL6A1, APOA1, SOX2, IRF8, FOXF1, SLC1A3, ADGRE1, CD4, AMACR, HSP90B1, CD14, CD83, CD3G, PGR, ALOX5AP, CCDC88A, CD200, KIT, ACTB, ALDH1A1, HES1, EMX2, FILIP1L, CNN1, CDH16, ANK3, CST3, CASR, ENTREP3, ERRFI1, ADH1B, GATA4, NCAM1, APOD, CALD1, ADH1A, LILRA4, FUT4, ACHE, FGFR3, LYZ, SLC12A3, FCN1, CD3D, TPSB2, EMCN, MUC5AC, FBLN5, CD44, ADM, FOXD3, TFRC, APOE, CTSS, GNAI2, AMH, ACKR3, ADCY3, AVPI1, GNG11, ACADL, C1QA, GZMK, CLDN3, CD5, ITGAX, CD79A, PIGR, FGF23, CD2, CD209, GNAS, DHRS2, CKS2, FGFBP2, DLL4, EDEM1, BLVRB, DLK1, C1QB, CREG1, ALX4, CD86, A1CF, GSTO1, CCDC80, ABI3BP, GSS, DES, ELK3, ANPEP, ECSCR, APOBEC1, ANGPT1, IL7R, ISL1, EPHB4, ACLY, ANXA4, ACAA2, CACNA2D2, EN1, NPTX2, CLMP, ADRA1B, CD163L1, ANGPTL4, BDKRB2, CD8A, APEX2, AAK1, CRMP1, CHD7, GATA2, ANKRD30A, CDKN1C, CNGA2, LCN2

Column: 12915_2023_1728_MOESM1_ESM.xlsx-TableS1-Unnamed_4
Genes (388): AMBN, C1QC, FUT4, DIO1, CTSW, AQP4, CA1, CARD9, NR1I4, ATOH1, AMY2B, FLT1, HOXC13, CAPN5, AQP2, BRCA1, FLT3, KRT4, CD226, CD38, ESR1, SELL, CD68, CD8B, BMP7, ITGAE, DAB2, SLAMF7, DCN, EGFL8, ACSM2B, CADM1, COLEC12, CTLA4, CACNB2, CD79A, IL32, KDR, CPNE5, ADAM8, ADAMTSL1, FN1, ARC, BCL11B, PHB1, VCAM1, ITM2C, LOXL4, UMOD, ALOX15, DES, FYB1, ATP1B1, S100A2, ASPN, THY1, CLDN2, CAV1, KLRB1, IGFBP6, CR1, ASIC5, TRPV1, ARHGEF28, ADGRA1, RAMP2, ITGB1, CHSY1, HPSE2, KRT19, EIF5A2, AIF1, F3, BATF3, CLDN4, RDX, PRLR, BANK1, CHGB, GNG11, AKAP9, IFNG, CDH19, FKBP14, APC, FLRT2, ECSCR, SOX2, PNISR, LGR5, CDH13, LY9, AMBP, UCP2, ATL1, ALDH1B1, C1S, ACR, CD52, CD74, CXCL14, NPPA, CD33, CCL2, FOS, ATP4B, ABO, BMP8A, TPSB2, ACVRL1, NANOG, ACTA2, ANXA8, CCDC148, ADPGK, FGFR3, MYH11, AFAP1L2, GPR55, MSMB, NPFF, CALD1, MKI67, ACTR3, COBLL1, BTN1A1, EFNB2, CHRNA6, GNLY, ETV1, C1QB, NR2F6, ALCAM, FSTL1, BCAM, COL3A1, MS4A3, AR, MUSTN1, FCGR3A, ANKRD45, KRT7, FOXI1, HES1, NCAM1, AMPD3, CD34, LY6S, CD4, NEUROD1, MCAM, NRP1, BGN, MEPE, GNAO1, BACH2, ADGRE1, CHRNA4, BEX1, NFATC1, ACKR3, HOXA5, CLEC10A, CD200, HBD, ATG7, COL15A1, CYP3A5, CX3CR1, ASCL2, ACTG2, ANAPC5, TOP2A, CORO1A, POU4F2, GZMK, FGFR1, MYH4, CASQ2, CD2, CDH5, B2M, ALB, ACKR1, ADAM19, CD40, CCR3, CHGA, ACADL, CD1D, FXYD1, CD3G, CAPN8, HBB, ETV6, SCGB1A1, CLDN18, CREB1, CLNK, CD86, CHMP1A, AIMP1, ALPL, AEBP1, COL5A1, ATP2B2, AFF3, LYZ, FAHD2B, CLDN7, ONECUT1, CD14, ATL2, FAR2, GFRA1, PTPRC, CD1A, NT5E, MAG, OLIG2, KRT20, B3GALT1, ACSL1, ISL1, FGFBP2, ACTN2, LILRB4, CD3D, ITGAM, CHKB, PVALB, ALAS2, MORC1, HOPX, LRRN4, MS4A1, ITGAX, AFP, CBLB, RHO, CDH2, GPX3, KRT14, AK7, HSP90B1, ADK, CA3, ADIPOQ, CALCR, BMP6, CCL4, ANXA2, CD44, EMCN, ELANE, CALB2, NPHS2, CASP3, CNGA4, CCL20, AGR2, CDC42EP2, ATXN1, PROM1, TH, CD209, ALAD, ASB4, CALB1, FLI1, CD83, OSR1, MPO, CA4, FOXQ1, SVEP1, CLCNKB, EGFL7, KRT18, PTH1R, SLIT2, EVX1, HP, SLC4A4, AGFG2, AKR1A1, ATP6V1C2, BHLHA15, CRABP2, MANF, ALDOB, ANPEP, CD24, CD28, ADAMTS2, KLRF1, BNIP1, ALDH1A1, PLAAT2, ENTREP3, ANKRD30A, CALCA, ADRB1, BIN2, KLRD1, PFKFB2, CLDN5, APOA1, EGR3, ITGA4, DDX4, MYF5, CNN1, ALDH2, ABCG2, FEV, EPCAM, SSX3, FOXP1, FHIT, ACP5, SLC18A2, ABAT, COL17A1, CCR7, EMX2, DSP, ATF6B, DTHD1, ABCC3, CD79B, TFAP2A, ABHD4, PECAM1, NFKB1, CACNA2D3, CHST10, AQP3, ADGRL4, ALDH1A3, GZMA, CD248, C7, MYOG, CD69, NRP2, AQP5, DEPTOR, IL7R, CDH11, DBN1, DLK1, AVIL, CD3E, ARHGAP29, CLDN1, KIT, BHMT, CDH1, APOE, CSDC2, ATP4A, KLRK1, EZH2, COL1A2, GFRA3, BTG1, AGER, CHIA, SOX18, MYLK, ALOX5AP, HDC, CST7, BMI1, EEF1A1, TFEC, OXTR, FCN1, GM2A, SOX9, IL3RA, ANO1, ABCC5, SLC36A2, LIF, FAM163B, S100P

Column: 12915_2023_1728_MOESM1_ESM.xlsx-TableS1-Unnamed_5
Genes (402): CALB1, CD74, ALPK3, CD9, ADA, FLT1, ADGRB3, GNG11, PDPN, BNC2, CTSL, FBLN1, ACKR1, CYP11A1, TAGLN, KRT17, FOXP3, TLR2, C1QC, ALPG, ACTC1, HMGB2, GRIP1, SLC36A2, GJC3, AQP1, ASMT, ALCAM, ADRB1, FST, CLEC4F, P2RY12, CDK1, CD8A, CILP, CHRM3, ARHGAP42, ASS1, BCL11A, MNDA, LYPD2, BCAP29, AFM, BICC1, CD69, LYZ, ANP32B, DMBT1, FABP1, BBX, EPHB2, COL6A3, APC2, DCDC2, CD14, HBM, MUSK, HTRA1, OMP, AQP3, BCL11B, RUVBL1, EDNRB, SLC8A3, RPE65, ENTPD2, AIMP2, ID4, CEACAM5, ERBB4, TCF4, DHRS3, BTN2A2, ATOH1, CD44, CCL5, ANXA5, LIFR, PTPRO, AHSP, CLSPN, COL3A1, APOA2, CX3CR1, CD1C, TNS1, ARID5A, RUNX2, ANXA1, HECW2, PAX2, SLC6A1, IGFBP1, CHGA, CPE, SPG21, CAV2, ITGA5, DDC, BARX1, GFI1, CHAT, GRAPL, PDGFRA, MGARP, FOXC2, NOTCH1, LAMA2, FUT4, GZMA, HSPA1A, B3GAT1, AQP4, HSPA2, EMCN, CXCR6, ITGAM, ISL1, IL6, HDC, BCAT1, DOC2B, G0S2, CD248, CD4, MSI1, DCLK1, CALML4, CD3E, GPR132, SLPI, ADH1B, APOBEC3C, CDH11, ADGRE1, ESRRB, KRT5, APCDD1, TEK, CST7, CRH, ELAVL3, SYT13, MS4A1, S100A8, FOXP1, GZMK, ARHGAP24, EPCAM, ALDH3B1, KLRC1, APOC1, KRT37, INS, AGR2, BHLHA15, LRRN4, GZMB, ENG, FERMT1, CLEC9A, ACTA2, RTKN2, NES, MSLN, FMN1, FBLN2, CDKN2D, CYP27C1, SLC18A3, ASTN1, CDH22, ADGRG1, CD1A, COL23A1, CHST5, GP9, ADAM15, FGF13, BST2, ABCD3, HES4, PLP1, KL, HSPA6, COL1A1, LGALS3, DSC3, F11R, NKG7, AIF1, COL1A2, AK9, DCHS1, MYCT1, MS4A3, FCRL3, FZD4, PPP1R9A, SLAMF1, ANXA4, FCGR1A, NUSAP1, IL7R, MLNR, GALNT7, CMA1, FIGN, PAX1, CD2, ITGAV, ITGB1, FLI1, ARX, ACSL4, LYAR, KRT19, NKX2-5, RDX, DES, C1R, TNFRSF17, ACADL, VWF, CSF3R, EGF, POU5F1, CDH1, APOA4, NTRK3, TFRC, CRTAM, SOX7, CD3G, BPGM, CPA3, KLRG1, NFKB2, COTL1, S100A6, BCL2, ALDH1L1, CYP17A1, BANK1, JAG1, GALNT17, OTX1, CCL1, CCR7, ENPP3, EHF, AARD, PPARG, CALD1, MUC5B, AMOTL1, EFNB2, CAT, AVIL, MYF6, BTN1A1, CLDN1, ALAS2, ATP6V1G3, NCAM1, PECAM1, PTPRC, CLEC4C, CDC16, BMI1, ITGAX, ESAM, CCDC85C, C3, ASIP, AR, AK5, PRB3, ACVRL1, CD22, ALDOA, PLD4, TBX18, ANKRA2, KCNIP3, F13A1, PRG2, CD53, BARHL2, CDC45, ACADM, CACNA2D2, POU4F3, H6PD, CSF1R, PNMT, CLDN16, MZB1, EML1, THY1, FOXE1, HEY2, ADAMTS5, TP63, SLC18A2, ALDOC, FXYD2, CD3D, CNGB1, MBP, HES1, ABR, VCAM1, ADPGK, OSCAR, ENTREP2, COCH, C1QTNF7, GDF9, EOMES, ALOX5AP, AMER3, ABCG2, CD109, HBD, LAMP3, PAX3, AGPAT3, HBE1, IER3, DNTT, NT5E, CD24, KLRB1, CTSE, SOX1, CD79B, HSPA5, H3-3A, CCR5, IL1B, SOX2, MYL9, CDH5, CPOX, ALDOB, S100A10, ESRRG, LILRA4, DERL3, FGFBP2, CHCHD7, ASPM, CR2, APLNR, GATA4, CRYAB, ARHGDIB, BATF3, ALPP, C1QA, PGR, PROM1, ARG2, EVX2, DSP, ALOX15, CDCA7, GFAP, CXCR4, MYH11, ANPEP, PLCE1, ADI1, DPP4, SHMT2, ATP6V1B1, CKB, CLPS, ANLN, DCN, PHEX, COL13A1, SYCE3, CD34, IGF2, HIGD1B, LCORL, ACOT13, CD68, CAMK2A, KIT, CNGA3, CAMP, MYF5, CUL5, ALKBH7, ANXA2, ANXA13, CRYGD, CSRP1, NAT1

Column: 12915_2023_1728_MOESM1_ESM.xlsx-TableS1-Unnamed_6
Genes (398): AGXT2, PECAM1, CFP, CLEC10A, ARV1, ANXA11, AGR2, AGFG1, CD3E, KDR, KIT, BCL3, NEFH, SLC11A2, CD14, LEPR, CALML5, EPDR1, NGFR, CD52, IL7R, LEF1, ANO3, DMP1, ETV1, SLC18A2, GMFG, CPA3, SOST, CD2, CXCL14, GZMK, PTPRC, PAQR9, FOXQ1, ESRRB, BIRC5, ATP13A5, IGFBP7, RUNX2, APOBEC3A, UPK3B, ALCAM, TNR, CASP3, NKX2-5, ID3, KRT7, DKK3, CLEC1B, ENAM, CENPQ, PCLAF, PAX5, TAGLN, NT5E, H2AC6, TM4SF1, DCN, ENG, IER5, CORO1A, ENPEP, SST, CSF1R, ICAM2, HVCN1, ADH5, C1QB, SELPLG, MYH7B, LDHB, CD1B, PRB4, UPK1B, APOBEC3D, HCK, MPO, ATP5F1B, RBPMS, COL25A1, KLRG1, IYD, LGALS3, LPAR1, CDH7, CXCL8, SPI1, ALOX15, SVBP, EPB41L2, CALCA, PRLR, PRTN3, BCL11A, CD81, CD74, LVRN, MMP2, THY1, MKI67, SALL4, FCER1A, ANXA2, HBB, SFRP2, ALPI, ITK, NECAP1, CASK, COL1A1, CLU, AFAP1L1, APOA1, CKB, ICAM1, KRT1, GJD2, COL4A3, GLI3, CCK, PAX6, NKAIN4, C3, SLC39A11, FABP4, FOXA2, APRT, AHSP, FOXA3, PF4, FGFR4, MOXD1, HLA-DQA1, CD3G, RARRES1, SLC12A7, DGKK, CD27, CD44, FUT4, CD244, EGFR, TAL1, ASPRV1, NR1I4, PRG3, CLDN5, LFNG, CST5, ANLN, GFAP, SIGLEC6, ATG4B, VIM, BTN3A1, CD3D, GSTA1, CD8A, KLRF1, EMCN, ALAS1, CR2, CD22, ACTN2, HOPX, BIRC3, APOC3, TMPRSS2, MZB1, ETV6, ADAM15, SLC18A3, KLRD1, ADPRHL1, ANKRD6, CD99, CACNG2, CD68, GPR141, COTL1, FOXP3, SLC1A2, CITED1, PLAC8, COL15A1, GCG, DDC, CD7, SLAMF7, SLIT2, IGFBP6, GZMA, FLT1, POU5F1, PRNP, SLC22A3, CD8B, AVIL, CALB1, AQP3, MARCKSL1, CDH3, KRT18, ACTG2, SLC7A10, CD24, FOXC1, NFATC2, KRT19, AGBL5, CFD, PTPRS, AQP1, CCL7, CD69, CST3, NANOG, ACBD5, C7, APOD, CAPN1, ARG2, TFAP2A, MNDA, DRC12, CDH1, ARX, FGF1, GPR37L1, IL3RA, FXYD3, PRDM1, CRHBP, BTNL9, PLVAP, IL32, MLLT3, CLDN2, ACADM, CST7, FDX1, CDH5, CCR3, CD80, ARMC3, MRC1, GP2, MCAM, GNLY, CD1A, HTRA3, ANKRD2, ANAPC4, ATP2A3, IFIT1B, NOSTRIN, KLRB1, GDF10, GREM2, CD33, HEY1, ITGA7, KRT14, ESM1, CD163, HTRA1, ACVRL1, APBB1, POU2AF1, CD63, HLA-DMA, PTN, ANPEP, COL3A1, ARHGEF26, FLT3, APOH, CLCNKB, IRF7, CCN5, CPEB4, GNAL, ATP1A2, COL1A2, SPINK2, ABCB4, ARVCF, COXFA4L2, GLRX5, ATF5, MGP, FOXN3, FCGR3A, REN, CMA1, ADAMTS1, BTN2A2, GFRA1, SYCP3, CYP17A1, LMX1A, ADAMTS5, SPARC, IL1B, BCL2A1, CCL13, ITGA4, FAP, CCR5, IFNGR1, TLR4, PLAT, SDC1, KALRN, DSP, DPT, HMGB3, ADCYAP1, PROM1, XCR1, DCX, CYP11A1, AIF1, BBC3, CDH23, EMP1, ATMIN, APLNR, NCAM1, CD34, PPARGC1A, ACTA2, AGRP, ADGRE1, CFB, SOX7, VEGFA, EPCAM, TNFRSF19, FRMD4A, ACOT13, HBM, DLGAP3, PALMD, S100G, KRT81, GRID2, ITGAM, NKG7, BSND, SLC8A3, ANKRD1, CACNA1F, AKAP12, GZMH, IL6, APOA4, LRP2, CITED4, BACE2, MUCL1, AQP4, MYLK, NDN, GP9, S100A9, CUX2, LY6S, GPX1, MYOD1, BIN1, PCP4, CLSPN, ITGB6, RBP1, GATA2, MOBP, SALL1, GPX2, ARG1, CD4, CDX2, COLEC12, CLDN8, AIMP2, CYSTM1, CHCHD10, ANKRD66, CTSC, MSRB1, MAF, PPY, PON1, WT1, ITGB1, CDKN1C, SP7

Column: 12915_2023_1728_MOESM1_ESM.xlsx-TableS1-Unnamed_7
Genes (397): ARHGAP4, TLR8, ARGFX, HS6ST2, DES, C7, KRT86, MOG, TLR4, CDH9, SLC5A7, ZFPM2, ADGRF5, GZMK, GSN, ADGRA3, TRAP, KRT19, SELENBP1, IFITM1, AKR1A1, SFTPA1, MS4A6A, ITGA2B, CLEC9A, SHMT2, NKG7, CRYM, APOBEC1, LRBA, ACAT2, LDHB, COXFA4L2, DPP4, PSAP, NRGN, ATM, MIP, SLC36A2, MMP14, SLC6A2, PERP, CD163, ALKAL1, ATP1A2, CTSS, ESRRG, BIRC3, RGS5, FCRL5, CHRNA3, GZMA, SPP1, AZU1, SLC4A4, IGF2, CRYGD, LEF1, AK2, ITGA2, LRP1, UPK3B, ENPP2, APOB, PIP5K1B, KIT, CCL2, FOXRED2, FOXD3, CD83, FCER2, PRH2, JAG2, PDLIM4, LDHC, TPM2, SLCO2A1, CLASP2, KLRC1, TAL1, NOS1, MEF2C, HPSE2, CDH1, ACSL4, VIM, DNASE1L3, MCAM, CD3E, F2RL2, CD46, COL3A1, ICAM1, CYP17A1, PLPP3, FSTL1, PRKCB, CXCL10, FCGR1A, CTSD, SCN7A, ADGRE5, TFRC, SIX2, CALB1, CAMK2B, FOXC2, SERPING1, CPA3, KDR, S100A4, DCX, ABCC9, FXYD3, NKX2-5, BGN, NCR3, CSF1R, HLA-DMB, IL32, HES5, KCNJ6, ADCY4, GSTO1, KCNA2, VCAN, KLRG1, ATP1A1, KCNE3, FBLN1, CHGA, DLX1, PACRG, CSF2RA, LYZ, NOTCH1, CD52, PRTN3, CD33, COL1A1, VIP, NREP, KCNJ1, AIF1, FABP4, PLPP1, RALGPS2, SCT, CD28, KLF2, KERA, SALL4, CLU, IFIT1B, AVIL, ANKRD13A, ASB5, HAO2, SCGB1A1, CCR5, GINS3, FABP5, ITGB7, ST6GALNAC3, CCDC80, CTSW, PBK, DDX31, OGN, IKZF2, CD1C, CPOX, AIM2, CDC5L, RSPO1, ARG2, CD200, HDAC9, APOC1, LAMA2, LY9, IL6R, CCDC146, CTSC, NTF3, ANXA1, MBD1, CCL17, ADAMDEC1, CDH5, MAGED2, KRT18, CFTR, CD3D, GALNT5, CASP3, CLIC6, KCNQ1, CYP1B1, AHR, ALDH2, CD74, PDLIM3, AGER, CD24, CD3G, CEL, SELL, CP, IGFBP7, NR3C2, CCR3, KRT8, MMRN1, ENO2, SPTSSB, MANF, KCNT2, NT5E, S100A8, ENPP3, GJB1, CNN3, GFRA2, CLEC4C, MSRB3, ARX, PTPRC, DCLK1, ACY3, CCKBR, ATP5MC1, INTS6L, CEACAM1, MCM5, CD44, KRT14, FUT4, ALCAM, BTLA, LSAMP, ACTG1, EDNRB, IER2, CA2, B2M, APOA1, BLNK, ART3, FCGR3B, CD68, CD34, THY1, ACVR2A, HOXB1, PDGFRB, CFD, SOX11, PECAM1, ITGAM, DKK1, GBX2, MET, CHKB, PODXL, ID1, IGFBP3, ISL1, SAA1, HAMP, CRABP1, BCL2, PTH, CXCR4, CALCB, SPIC, ABCG2, CALCRL, ARPP21, ARHGDIB, NT5DC2, CST7, CORO1A, MS4A1, GPM6A, B9D1, CCL18, MYL9, CEBPA, PVALB, S100A6, ATP5PF, ARF3, ITGB5, EML5, NCAM1, CNN1, AQP5, TNFRSF11A, AMPD3, FDX1, TNNT1, LY6S, MYH1, CACNA1B, SIRPA, SYCP3, GATA2, BTN3A1, CCM2, CGB3, BMP5, DOK7, SLC6A4, EGLN3, BACE2, SLC18A2, DSCAML1, ALDH5A1, ITGA6, ASNS, GAD1, PTTG1, SOX4, NGFR, APBB1IP, CD8A, TERT, EGF, ANPEP, DACT1, PLD4, TYROBP, MPO, CFAP161, EPX, BCAR3, KLRF1, FAM43A, AQP1, NNAT, ARHGEF4, TLR9, AVPR2, KCNIP3, ACTC1, MME, ATOX1, POU5F1, ANLN, FLT1, AVP, NES, KRT13, PROM1, ID3, CACNA2D1, ASPRV1, COL1A2, PRG2, REG4, GYPA, CA12, LTB, KRT5, CACNA1C, ENG, C1QC, COL4A1, PIEZO1, KLK8, IRAG2, TNFRSF19, IFITM3, ESAM, BTBD10, ITK, PCLAF, ITGAX, ADAMTS1, ARPC1B, GKN1, FASLG, MEIS1, PRDX4, PKLR, B3GALT2, CD101, ECM1, CDH15, ADGRE1, ANXA6, ATF3, CD247, RORA, AGR3, GPR12

Column: 12915_2023_1728_MOESM1_ESM.xlsx-TableS1-Unnamed_8
Genes (383): HMBS, SFTPB, MYH8, KIAA1217, DUSP4, KRT19, MYH11, ANAPC5, BMPR1B, BMPER, FKBP11, ISL2, ITGAM, TNFRSF11A, AKAP5, CD24, GZMH, GKN2, IL7R, RHCG, ARG1, FCRL5, APOA1, CD40, KIRREL3, MEIS1, FGF10, AZU1, HDC, NGFR, CREB3L1, MZB1, DKK3, MAL, SFRP2, SYTL2, CD14, C1QTNF1, SELENBP1, SLC5A1, PSAP, DCN, CDON, GNL3L, ANPEP, BPIFA1, LDB2, MSTN, ARPC2, VSIG4, SLC1A3, AKT2, CEBPB, ANXA1, CD53, LUM, CHRNB4, PECAM1, APOA2, CELA2A, PGAM2, ATP1B1, PAPPA2, CACNA1E, AMH, ACTN2, ASIC2, CDH5, CYTL1, NOTCH3, RORA, KRT8, CCL5, FCRL1, UPK3B, NKG7, CD69, UBE2O, CLEC6A, NANOG, ALPK2, CD27, FCGR1A, NCEH1, COX7A1, AXL, CLIC1, LTC4S, ANKRD37, IL4R, KCNN4, APOBEC2, PPFIBP1, LTB, KRT79, NCAM1, HPGD, RAB3A, MYOD1, GP9, NT5E, FUT4, GPRIN2, NPDC1, VCAM1, CCN2, KIT, GNG11, TPM2, C1QA, LEP, ITGB1, ASGR1, LTBP2, EOMES, ALDH1A3, ADGRL4, TFAP2C, CD3D, EDNRB, BMP7, IFITM3, NR2F2, BST2, AKR1C1, CLDN1, CTNS, IGFBP7, ANO6, CRIP1, CD48, ENC1, ADGRL2, ABLIM1, POU2AF1, AKAP8L, CACNA2D2, CD36, ACLY, CYP24A1, TRAF6, ACTG2, BCL2, DRC12, JUN, SLC24A3, PKHD1L1, LY86, CNN1, AANAT, ODF1, PAX6, ENG, KLRD1, EPS8, SELE, CCDC102B, CLCNKB, SEC11C, DNAL4, LEF1, C2, EPHA3, COL6A2, ADGRF5, PTPRB, S100A12, BCAS1, CD68, APOC1, WT1, CACNB3, GFRA3, PRR4, FCER1A, MSX1, CTSW, SLAMF7, HSPB3, CD2, ANGPT2, DPYSL3, TAC1, BST1, LST1, GNLY, EPOR, SHD, ADAM28, INHBA, ADAM17, CTNNB1, KRT14, HSPB1, ARHGAP17, RPL6, BMX, CLC, TEK, ALPL, HAPLN1, CD1C, COL19A1, ADAMTS13, CLDN5, RALGPS2, TFRC, IGF2, CD44, CDH16, HDAC4, KRT23, DLX2, TAGLN, NOSIP, LMX1B, CISD1, THY1, FOXP2, EGFL7, RRM2, TH, GNPTAB, F10, TPH1, ITGA1, FAS, PF4, BASP1, GATA1, AARD, HCST, STAT3, EPHX1, ESAM, NOSTRIN, SCGB1A1, OTOL1, CITED1, PRSS2, SLC4A10, SLC9B2, MEF2C, CTSH, NTN1, TPSB2, HSD3B1, CD8A, PROM1, ALOX5AP, DDX4, GPX3, KRT5, NEUROG1, CHGB, PDE4D, CTSS, MPO, PNMT, S100A9, PRSS50, HLA-DPB1, GAS6, CD46, SLC4A1, SYT1, CTSL, PDE1C, CASP3, GATA4, CD38, BCL6, UMODL1, MGARP, FCER1G, CTSC, TNFRSF9, CXCR4, ADARB1, CLNK, CD3G, CD63, INS, GNAS, CD52, FZD9, BCL11A, BEX1, TOX3, IL3RA, AREG, CFB, ISL1, CXCL14, TUBA8, ATP6V0E2, PALLD, LY6S, FLOT2, RBFOX3, CNP, ITGAX, PRLR, CLDN10, CASR, LDLRAD4, APOE, MCM6, IBSP, CD3E, ATP5MC1, CAMK2A, PRF1, FASLG, IL2RA, CD6, CD34, HTR2C, TINAGL1, PTPRC, CDKN3, EGFR, FGF1, ANKS1B, SNAI2, LCN2, PLCXD3, LAT, COL4A2, CALD1, NCS1, CD86, HLA-DQA1, ECSCR, ASH2L, MACROH2A1, LMO4, PRL, AHSA1, CCDC92, POU3F1, LMX1A, ASPA, TBXT, AR, MEIS2, NEUROD1, HADHB, LGALS3, SERPINF1, ARHGAP23, AOC1, PIK3R1, PRKG1, LYAR, IL10, BMAL2, IL5, ATP6V0A2, S100A8, CCL22, HSD17B3, TNFRSF18, TUBA1A, L1CAM, CD163, ALDOB, BLNK, SOX12, OCLN, CD81, KCNQ1, CDH1, AHR, ACP5, SOX2, ATR, CABP5, GCNA, GFAP, NAALADL2, COTL1, ABHD12

Column: 12915_2023_1728_MOESM1_ESM.xlsx-TableS1-Unnamed_9
Genes (378): ATP10B, CCDC148, GRAP2, CALB2, HOPX, GFRA3, BST1, CYBA, GZMB, ID3, AKR1C2, CORO1A, CD3E, CDH5, PPBP, WNT3, GP1BB, ANG, AFF3, LHX3, FIBIN, DIO2, SMPD3, ASNS, SELP, CD74, CEBPA, DNASE1L3, EDARADD, CFTR, KRT5, CAPS, COL4A1, IVL, NCAM1, MAP4K1, NELL2, REN, ACSS2, HSPB1, CRYL1, CD68, DPEP1, BAP1, TREM2, CX3CL1, SRGN, MRC1, C1QL1, IDH1, NPY, THY1, GPR65, CCDC184, EPHA7, FSTL1, CXCL16, SMIM24, PIK3C2G, ALDOA, CTSE, NKG7, PKP4, IL32, CTSC, SFTPC, ICAM1, ERMN, ACKR1, LYPD2, TPH2, INHBB, IL6ST, LY6D, KRT19, COX5A, CD3G, ATF3, FAP, APBA2, GULP1, SPIB, LIPA, CD3D, ANPEP, UCP3, CDH3, ADAMTS19, PODXL, PTGER3, TCN1, CST3, TRPV4, DEGS1, SERPINA1, ICA1, PCDH7, OMP, MS4A1, RASL12, ATP1B1, GFAP, TIMP1, VDR, DLX5, TEK, RAMP2, DDX4, LTB, LAIR2, SOX4, AQP1, ALB, ACSBG1, CD81, CITED1, CCDC85B, OLIG2, CLDN7, DCN, S100B, IGFBP7, RPL41, CD1A, S100A6, AGER, FGF1, FST, ADAM19, HAPLN4, CD96, PRSS35, COBLL1, CD226, RBFOX3, WNK4, TANC1, NTN1, SCGB3A1, TNFRSF13B, CACNA2D3, ANKRD1, CD34, PAX6, GALNT14, SPOCK2, FGF18, PRKCB, BMP7, IGFBP2, NPR3, GSTM3, GKAP1, BEX4, MAL, BOK, ITGAX, SLCO2B1, PLP1, SDC1, CD69, ITM2B, MYB, ZNF609, ANXA2, S100A8, ARHGEF26, CD207, CELF2, APOM, CNR2, KRT7, MDGA2, DTX3L, UBE2C, HIP1R, OTX1, CD209, TAGLN, CDH6, CPE, BNC2, ENG, LY6E, ARHGEF16, TERF1, CD24, TCP1, NEUROG3, NOTCH4, OC90, MS4A7, TH, OCLN, CD84, RUNX1T1, CFAP126, C5AR1, BLVRB, KLRG2, HLA-DMA, SLC24A3, TACSTD2, HOXC10, COL25A1, ATP6V1G1, CDH1, INPP5D, PRG4, SLC4A1, SH2D6, AREG, AUH, RPS4X, APRT, LGALS1, TK1, CHCHD10, CD28, TLR2, ALDH3B1, APLNR, CKS2, SMAD6, NR2F2, B3GNT7, CTNNB1, ARX, FLT3, CD4, HLA-DQA2, KCNH3, COL23A1, PBX1, DLX3, RBL1, ADIRF, HDC, RP1, IFITM1, CDO1, ADGRE1, SSR4, MME, TNC, DCT, CLGN, CD52, GSTP1, IL10, ENC1, PLA2G4A, RAX, GRN, ADGRL4, CD14, AZGP1, KLRB1, GZMA, CALR, AKR1A1, IGF1, CLIC5, TNFRSF4, PIP, CD79A, CD44, ACAN, FGF2, EGFL7, KL, CDHR2, SCT, DPF1, IFITM3, ATP8B2, C1QB, CENPE, PRKAA2, DAB2, SLC6A18, DAB1, TOP2A, FSHB, AIF1, JUNB, BPGM, CPA3, CARTPT, FCGR3A, FGF23, LGALS3, ABCG8, RAPGEF6, ITGA2B, SMIM1, COLEC12, HAP1, PIEZO2, CD8A, CELA3A, BMP2, SLC4A9, PRDX2, CDX2, MOXD1, PDGFRA, GSTO1, FAM163A, SCARA5, OXNAD1, PAK1, ADAMTS17, KRT18, TMSB10, RELN, MEST, CD80, MCAM, CD5, TMCC2, LY6S, PRX, CLEC4D, ASAH1, B3GAT2, CYSLTR2, HLA-DQA1, NOSIP, ZP4, DLK1, PTPRC, NT5E, BHMT, SPON2, TBX2, ADGRF5, ECM2, CNGA1, FHL2, CLDN5, EPSTI1, MKI67, FCER1G, ABLIM1, CXCL1, AQP3, HSD3B1, SSPN, GATA2, ADCY1, ANGPT1, STAT3, TFRC, MAPK8IP2, SLC16A11, ANTXR1, CLEC4C, APOA1, BTLA, PROM1, SYP, KIT, KRT14, ALCAM, ACTRT2, CALD1, LGR5, S100A9, ATOX1, TNNC2, PLVAP, DAPK2, CD9, FLI1, WT1, HS3ST4, CSF1R

Column: 12915_2023_1728_MOESM1_ESM.xlsx-TableS1-Unnamed_10
Genes (382): CD248, GP5, COL4A2, ARIH1, CD79A, TIE1, B2M, PTGFR, RSPO2, ITGA6, SCN7A, FXYD5, NR1I3, CHCHD10, AFP, ADGRA3, COL4A3, ARG2, CLU, PKIB, CACNA2D4, SPIB, CACNG4, TCL1A, SYN3, BEX1, GFI1, NGFR, SLIT3, ADCY8, SAMD12, PITX2, SLC12A1, EDNRB, CALM2, FOXJ1, LRRC3B, ADCY3, CLDN4, SLC8A3, SELENOP, MYL9, IGFBP6, CELSR2, ADH1A, BMP4, FOLR1, S100A9, CXCL2, CCND2, CD5, PIK3IP1, CD3G, FEZF2, APOA1, EGFL6, DHRS2, ADAMTS13, FSD1, ENG, LSP1, NR1D1, TIMP3, CYBA, REG4, COL15A1, FCER1G, FSTL1, ADAMTSL5, LEP, MET, ITPRIP, MNX1, PDZRN4, ANKRD12, PRLR, AXL, OTX2, SEMA3A, INTS6, RGS18, IL4R, CEACAM1, PTPRC, CCDC170, GFI1B, IL12A, RHO, SLPI, NCOR2, AFAP1L1, CHST8, STAB1, ATP2C2, ZAR1, CTSB, CD7, KIT, ADARB2, SPINK2, KRT5, BMP6, TNFRSF21, RHD, CD86, PROM1, RAMP2, ANKRD1, SELENOH, TPT1, CHN2, BPGM, TSHZ2, CD80, TMSB10, NID1, TRIM58, EDNRA, CSF1R, CDH15, EMCN, CNGB1, IL3RA, HLA-DQB1, CXCR4, KCNK3, VCAM1, DDIT4, CD83, TESC, ADIRF, FOXM1, CD209, CDH5, KRT19, ADAMTS2, AGR2, CMTM7, ACTG1, ACSL6, SFRP2, SPARC, SEC11C, SERPINA1, GSTA1, DCLK1, CLDN3, CD70, BNIP3, ITGAX, CRH, BMPR1A, ANKRD66, CCN2, SLC1A3, CPNE3, TMEM213, ARHGDIB, HLA-DPA1, KRT14, IL32, ENHO, GRN, AQP3, XCL1, ADGRE1, WNT2B, CASZ1, EPN2, FLNC, CEACAM8, TEK, TERT, PSCA, BTLA, COL4A1, ITGB1, PTPRB, KRT3, C5AR1, TEX9, CSF2RA, SGMS2, TNFRSF17, CAVIN2, CAPSL, DRD2, MLNR, PECAM1, SIM2, GHR, RASGRP1, CPED1, DOK2, MYH7, GP1BA, FOXN4, TNS1, ATOX1, TNF, IBSP, ADORA2A, PF4, CCL14, RAMP3, CD53, ADCY1, NTRK1, FILIP1L, NAPSA, LPL, LTB, RTKN2, CLCA1, RGS5, DNAJC15, LRIG1, CCL3, CR2, MRC1, BST2, PRKCZ, SLC14A1, CHI3L1, KRT7, PTK7, IRF8, CXCL17, IGFBP7, FFAR1, KLRD1, CD1B, PPFIA2, RAPGEF6, NEUROD6, DUSP26, STEAP4, ARHGAP15, CCL4, CDH4, CHD3, ARX, ELF5, SOSTDC1, EDIL3, CD24, KRT15, CEP78, TMCC2, ABCC2, CDK14, COL23A1, NRXN1, SLC6A19, LY6E, GIMAP5, CELA3B, NOS3, CD3E, CFAP221, ACKR1, NFX1, TNFRSF25, AQP9, SLC26A7, DLX6, PTPRO, IL6, G6PC2, ACTRT2, EPHB4, TAFAZZIN, RALGPS2, CTSS, BMI1, INSC, ICAM1, KCNE2, MCAM, CDH1, LAMP3, BAIAP3, BCOR, GLUL, CCR7, SNCA, CD8A, DLC1, CDC20, ALAS2, SLC13A1, RBPJ, INSL3, C1QTNF4, RGS2, NT5E, CUBN, HDGFL1, ATP6V0A4, C1QC, CASP3, ECE1, PIP, RPLP1, HPSE, C1R, SELL, SYNE1, CLEC4A, SERPING1, HLA-DRA, CBLN1, CAMP, IL33, ARC, KDR, AMHR2, NUCB2, SLC31A1, AKAP1, HPGDS, ITGB8, ALDH1A3, BAHD1, GRAP2, RARRES2, KCTD11, TYROBP, RTN1, MME, IQGAP2, ATP5IF1, FCGR3B, PDGFRA, RBM24, NCAM1, CD3D, ALDH1A1, PAX6, B3GAT1, UHRF1, RHCG, BARD1, RGS10, TACSTD2, ENPP2, NPPA, TBC1D10C, BGLAP, ID2, ALCAM, CS, MECOM, SELENBP1, ARHGDIG, NRP1, TMEM53, DKK3, SCN2A, GSN, OPALIN, TWIST1, RBP1, CLDN1, ARHGEF2, SOX17, TPX2, THY1, CTSD, CDKN1C, ITGAL, THBD, IL18R1, DLG4, ARAP2, ATP5MK, ARNT2, CD6, SPP1, GRWD1, OPRPN, ADH5

Column: 12915_2023_1728_MOESM1_ESM.xlsx-TableS1-Unnamed_11
Genes (343): ECSCR, CD63, AGTR1, SPTB, SAA2, IL34, TWF1, CCK, RNASE3, IL12B, GC, UPK3A, CDH5, ATRNL1, RASGRP1, TIGIT, WFDC2, STAC2, CXCR6, TPM2, CD83, FCGBP, BMI1, CD52, ARL6IP4, ABRACL, ITGAX, LIG1, HLA-DQB2, TLR2, CCNB2, LTF, ADORA2A, ADIRF, ENPP1, LGR5, RAB3D, TSHZ2, SALL4, KCNJ9, SLC18A1, CCL3, SLC13A4, STXBP6, CLDN7, CAMK2N1, PAX2, KLRD1, L1CAM, PLTP, CYTIP, ALB, CRIPTO, CD81, EGFL7, CD79A, LPAR6, FUT5, EMID1, ARHGAP19, TNNI2, GP9, ADM, SLC16A7, CLDN10, MS4A7, FXYD7, ARAP3, CAMP, ITGB1, DPYS, MRC1, CD3D, IGFBP5, ADGRG1, CD86, GPRC5A, FABP5, GYPC, CD44, PTPN3, BOK, CREBRF, FLT3, ACTA2, TUBB3, PURA, BASP1, TMPRSS4, UMOD, IL18R1, CCR7, IL3RA, CAPN1, FOS, FJX1, TIMP3, TBX1, HS6ST3, ACSL5, CD14, CD1B, IL17A, BTLA, TYROBP, B3GAT1, SOX10, PID1, BANK1, PLVAP, CD3G, SPRY2, SAG, PDCD1LG2, SHANK3, GH1, HEPACAM2, FOXD2, ATP7B, TM4SF1, PDLIM1, P2RY1, PECAM1, CARHSP1, SLC6A4, AP1M2, THY1, LUM, PLLP, AQP3, CHIC1, CTSS, CLPS, COL27A1, BICC1, EBPL, C1S, S100A1, EMX1, IGL, GNAI1, SLC12A1, XBP1, TNFRSF21, USHBP1, ALDH2, NR4A2, IFITM3, SERTM1, PRIMA1, GALC, CYBA, GGT1, RPL12, KRT14, CA2, MYLK, TNFRSF13B, C1QTNF12, SLC17A7, IL2RA, IGSF10, MPO, RBP1, YBX3, LY6E, RUNX1, S100A6, CCDC60, PPY, ENG, ACYP1, ALDOA, APOBEC2, SNRPE, CLCNKA, TEK, DUSP2, LGMN, NCOR2, ATP6V1B1, KCNQ1, FCER1A, ZFP36L2, VIM, AOC3, TRIM58, HGF, SLC4A10, ALDOC, IAPP, PDGFRB, HLA-DPB1, TNIP3, SFTPA1, MSI1, ITGAM, CD69, CCL4, PLAU, APLN, CHIT1, KRT18, ITGB3, ARPC3, BTG2, PTPRC, PAWR, JAM2, CD8A, TNFRSF13C, ERVFRD-1, EHF, ATP6V1G1, C3AR1, ALK, CCDC170, AMH, LHX8, S100B, CD1D, AHR, CREM, HESX1, HDC, CXCL1, CRIP1, MPL, NGFR, BCCIP, FOXC1, MKI67, COL1A1, PDGFD, ADGRA1, CYP19A1, ARPC1B, GATA2, CLDN4, LRRTM1, AGR2, PROX1, TUBB1, LCN2, CXCL2, CDYL, CD3E, H1-0, ITGA2, NR1I3, PYGO2, CDON, BEX2, WNT7A, ETV5, TMOD4, WFDC1, ADARB2, FST, SLC26A7, ARPP21, ITGA7, ITM2A, ENO1, BIRC5, CASP3, SCIMP, B9D1, ANGPT2, EXOC6, SPNS3, NNAT, FCER1G, C1QA, VCAN, SLC18A2, ASB17, EBF1, TXNDC5, COL4A2, ZG16B, IL33, GHR, ITGA4, CHRNA6, DRD3, IGF2, STAT3, MGLL, TRARG1, ESAM, CSRP1, LY6S, B2M, IER2, FABP3, CST3, USP53, FAM229A, PLBD1, BAG3, RUFY1, FCGR3A, SEC61G, SCARB1, NKG7, ITGA2B, KCNMB1, CDO1, PODNL1, ARID4A, TYMS, TCF7, TOX2, CCL5, ZP3, FSTL1, PIM1, NT5E, NR2F6, CKB, GJA4, CRHR1, CFL2, ADGRV1, C1QL3, SELENOP, CMTM8, XCL2, CNR2, TTLL10, SERPINH1, CACHD1, KIT, MME, ARL4D, SLC14A2, ARL11, AATF, CCDC28B, RHOC, CD1C, DOCK8
